Source: Rummagene, which extracts columns of genes from supplementary tables. Genes are given as human symbols even where the study used another organism, and not in the table's order.

Genes (10): CYP46A1, GRM3, GNB2, ZNF423, XPO1, CEP170, PPP1CC, PSRC1, PABPC4, ABCC10
Column: 12864_2018_Article_5025.nxml--Functional
Caption: computed for all possible edges between the identified 911 differentially expressed genes and the 1**4**  Top ten mRNA-gene edges ranked based on structural and functional scoresGeneKIF1BZCCHC2EFHA2EPB41L1THRBWASLACPL2N4BP1KLHDC5CAP2

Genes (10): KIF1B, EPB41L1, WASL, MICU3, N4BP1, THRB, KLHL42, CAP2, PXYLP1, ZCCHC2
Column: 12864_2018_Article_5025.nxml--Unnamed_4

Paper: PMC6157163
